Paper: PMC7298313
Gene lists read by software from the paper's tables and supplementary files (Rummagene). Names were converted to human gene symbols, whatever the organism studied; row order is not kept.

Column: BMRI2020-6427483.nxml--ENSG_ID
Caption: of > 0.27 served as the final signature, and finally, 5 genes were obtained (**Table 3**)  Five genes significantly associated with the overall survival in the training-set patientsHIST1H2BHSERPIND1COL22A1LCE3CADAMTS17
Genes (20): ALPL, AMY1C, ERH, FUNDC1, HOXC5, MMP28, MYBPH, OR4K2, PCDHA11, PCDHGA7, PDE4C, PGA3, PYGB, RAB27B, RDH8, SERPIND1, SLC17A8, SLC24A5, SSX1, TRHDE

Column: BMRI2020-6427483.nxml--Ensembl_gene_ID; BMRI2020-6427483.nxml--Symbol
Genes (5): ADAMTS17, COL22A1, H2BC9, LCE3C, SERPIND1
